Paper: PMC5999666
Gene lists read by software from the paper's tables and supplementary files (Rummagene). Names were converted to human gene symbols, whatever the organism studied; row order is not kept.

Column: zgfazz-14-3-233.nxml--Primer
Genes (5): DLEC1 GAPDH RASSF1 FHIT MLH1
